Paper: PMC9513783
Source: Rummagene, which extracts columns of genes from supplementary tables. Genes are given as human symbols even where the study used another organism, and not in the table's order.

Column: mmc2.xlsx-XIAO-659_protein_summary_8-Unnamed_23
Caption: Table S1
Genes (559): AARS1, ABCE1, ACADM, ACLY, ACO2, ACTA1, ACTB, ACTC1, ACTG1, ACTN4, ACTR3, ADSS2, AHCY, AHNAK2, AHSA1, AIFM1, AIMP2, AK2, ALB, ALDH18A1, ALDH2, ALDOA, ALDOC, AMBP, ANP32E, ANXA1, ANXA2, ANXA5, ANXA6, APEX1, ARF1, ARF3, ARF4, ARG1, ARHGDIA, ASNS, ATAD3B, ATIC, ATP1A1, ATP1B3, ATP2A2, ATP5F1A, ATP5F1B, ATP5F1C, ATP6V1B2, AZGP1, BAG6, BLMH, BPIFA1, BPIFB1, BUB3, C1QBP, CA2, CACYBP, CAD, CALML5, CALR, CAND1, CANX, CAPRIN1, CAPZA1, CASP14, CAT, CBR1, CC2D1A, CCDC124, CCT2, CCT3, CCT4, CCT5, CCT6A, CCT7, CCT8, CDC37, CDK1, CDSN, CFAP20, CFL1, CKB, CKMT1A, CLTC, CLU, COPA, CPNE3, CSE1L, CSNK2A1, CSNK2A3, CSTA, CTSD, CTTN, DARS1, DCD, DCTN1, DCTN2, DDOST, DDX1, DDX17, DDX21, DDX39B, DDX3X, DDX5, DDX50, DDX6, DHX15, DHX9, DIMT1, DIS3, DLAT, DLD, DMBT1, DNAH9, DNAJA1, DNAJC8, DRG1, DSC1, DSC3, DSG1, DSG2, DSP, DYNC1H1, ECM1, EEF1A1, EEF1B2, EEF1D, EEF1G, EEF2, EIF2S1, EIF2S3, EIF3A, EIF3C, EIF3CL, EIF3G, EIF4A1, EIF4A3, EIF4G1, EIF5A, EIF5B, EIF6, EMD, ENO1, EPB41, EPRS1, ETF1, EWSR1, FABP5, FASN, FEN1, FKBP4, FLII, FLNA, FLNB, FLNC, FUS, FXR2, FYN, G3BP1, G3BP2, GANAB, GAPDH, GART, GDI2, GGCT, GIPC1, GLUD1, GMPS, GNAI2, GNL3, GOT2, GPI, GRN, GSDMA, GSTO1, GSTP1, GTF2I, H1-2, H1-3, H1-4, H2AC11, H2AC12, H2AC14, H2AC18, H2AC20, H2AC25, H2AC4, H2AC6, H2AC7, H2AJ, H4C1, HARS1, HBA1, HBB, HDGF, HMGB1, HNRNPA1, HNRNPA2B1, HNRNPD, HNRNPF, HNRNPH1, HNRNPK, HNRNPM, HNRNPU, HNRNPUL1, HPRT1, HSD17B4, HSP90AA1, HSP90AB1, HSP90B1, HSPA1A, HSPA1B, HSPA1L, HSPA4, HSPA5, HSPA6, HSPA8, HSPA9, HSPB1, HSPD1, HSPE1, HSPH1, IARS1, IGF2BP1, IGL, ILF2, ILF3, IMPDH2, IPO4, IPO5, IQGAP1, IRS4, JUP, KCTD12, KHDRBS1, KHSRP, KIF11, KPNB1, KPRP, KRT1, KRT10, KRT13, KRT14, KRT15, KRT16, KRT17, KRT2, KRT3, KRT4, KRT5, KRT6B, KRT6C, KRT72, KRT75, KRT77, KRT78, KRT79, KRT8, KRT80, KRT9, KTN1, LACRT, LARP1, LARS1, LBR, LCN1, LDHA, LDHB, LGALS7, LMNB1, LONP1, LRPPRC, LRRC40, LRRC59, LRRFIP2, LTF, LUC7L2, LYZ, MAP4, MAT2A, MATR3, MCM2, MCM3, MCM5, MCM6, MCM7, MDH2, METTL17, MOGS, MPG, MPO, MRPL14, MRPL16, MSN, MTHFD1, MYBBP1A, MYH10, MYH11, MYH14, MYH9, MYL12A, MYL12B, MYL6, MYO1C, NACA, NAP1L1, NAP1L4, NARS1, NASP, NCAPG, NCCRP1, NCDN, NME2, NONO, NPEPPS, NPM1, NSF, NSUN2, NSUN5, NUCLEOLIN, NUDC, OAT, P4HB, PA2G4, PABPC1, PABPC4, PAFAH1B2, PAICS, PARK7, PARP1, PAWR, PCBP1, PCBP2, PCMT1, PCNA, PDCD6IP, PDHB, PDIA3, PDIA4, PDIA6, PEBP1, PES1, PFAS, PFN1, PGAM1, PGK1, PHB1, PHB2, PHGDH, PIGR, PIP, PKM, PKP1, PLS3, POF1B, POLDIP3, PPA1, PPAT, PPIA, PPIB, PPM1B, PPP1CB, PPP1R12A, PPP2R1A, PRDX1, PRDX2, PRDX3, PRDX4, PRDX6, PRKDC, PRMT5, PRPF19, PRPS1, PRPS1L1, PRPS2, PSMA2, PSMA7, PSMC5, PSMC6, PSMD1, PSMD14, PSMD3, PSMD4, PSPC1, PTBP1, PTGES3, PXDN, PYGL, RAB14, RAB1A, RAB1B, RAB2A, RAB35, RAB5A, RAB7A, RACK1, RAN, RANGAP1, RARS1, RBBP7, RBM14, RBM39, RCC2, RDX, RNH1, RPA1, RPL10A, RPL11, RPL12, RPL13, RPL13A, RPL14, RPL17, RPL18, RPL18A, RPL22, RPL23, RPL23A, RPL24, RPL27, RPL27A, RPL3, RPL30, RPL31, RPL35, RPL38, RPL39, RPL4, RPL5, RPL6, RPL7, RPL7A, RPL8, RPL9, RPLP0, RPLP2, RPN1, RPN2, RPS10, RPS11, RPS13, RPS14, RPS15A, RPS16, RPS17, RPS18, RPS19, RPS2, RPS20, RPS24, RPS25, RPS27A, RPS3, RPS4X, RPS5, RPS6, RPS7, RPS8, RPS9, RPUSD3, RTCB, RTRAF, RUVBL1, RUVBL2, S100A7, S100A8, S100A9, SAMD1, SBSN, SDHA, SEC23A, SEC23B, SEC24B, SEPTIN9, SERBP1, SERPINA1, SERPINA3, SERPINB12, SERPINB3, SERPINB4, SERPINH1, SF3B2, SF3B3, SFPQ, SHMT2, SLC1A5, SLC25A3, SLC25A5, SLC25A6, SLC3A2, SMNDC1, SMR3B, SND1, SNRNP200, SPINDOC, SPTAN1, SRP68, SRRM2, SRSF3, SRSF6, SRSF7, SSB, ST13, STIP1, STOML2, STRAP, SYNCRIP, TALDO1, TCP1, TFB1M, TFG, TFRC, TGM1, TGM3, TKT, TLN1, TMEM214, TMPO, TNPO1, TPI1, TPM3, TRAP1, TRIM21, TRIM28, TSR1, TUBA1A, TUBA1B, TUBA1C, TUBA8, TUBB, TUBB2A, TUBB2B, TUBB3, TUBB4B, TUBG1, TUBG2, TUFM, TXN, TXNDC5, UBA1, UBAP2L, UFD1, UPF1, UQCRC1, UQCRC2, USP39, USP5, VCL, VCP, VDAC2, VIM, WARS1, XRCC5, XRCC6, YARS1, YBX1, YWHAB, YWHAE, YWHAZ, ZC3H15, ZG16B, ZYX
